Paper: PMC9255777
Source: Rummagene, which extracts columns of genes from supplementary tables. Genes are given as human symbols even where the study used another organism, and not in the table's order.

Column: pone.0270275.s001.xlsx-Virus_interaction_multi_human-GeneA
Caption: both illustrations, together with their short names, scientific names, and PMIDs is provided in **S1 Data**  (XLSX)  Click here for additional data file
Genes (29): STAT1 H1-1 H2AC19 H2AC7 H2AC12 HSPA5 YWHAZ YWHAQ CKB H4C16 KPNB1 H2AC6 H2AC17 NEFH H2AJ YWHAE H2AC14 KPNA4 HNRNPA2B1 YWHAG KPNA3 STAT2 NHS YWHAB H2AC8 H1-6 H2AC25 H2AC20 HNRNPH3
